Source: Rummagene, which extracts columns of genes from supplementary tables. Genes are given as human symbols even where the study used another organism, and not in the table's order.

Genes (60): ANK3 AR ATP2A2 BARX2 BMAL2 BTC CNTN1 CYRIA DAB2 DCP1A DCT DDX5 DNER EGFR ESRRG GAB1 GAS1 GUCY1A1 HES1 HOXA5 HOXC6 INHBA IVL JAG1 KLK6 KMT2A KRT14 KRT27 KRT32 MAFF MSX2 NOTCH2 NOTCH4 NRAS OGT OVOL1 PHF20 PNRC2 PRKCI PROX1 PSEN1 PTN PTPRK RHOB RUNX3 SDC2 SFRP1 SGK3 SLC17A6 SP4 SSR1 STK26 TGFBR3 TGM1 TIMP3 TNFRSF19 WFDC2 WNT2 ZEB1 ZNF24
Column: v1.xml-Table_1-Symbol

Genes (38): ADAM17 AKT2 AKT3 BAD BTC CCN2 CCND1 COL7A1 DCN EMP1 ERBIN EREG FOS FYN GLI2 HSP90AB1 ID2 ITGA2 ITGB1 JUN JUNB KLK7 KRT13 KRT15 KRT2 MYC NAB1 PDPK1 PICK1 POU2F3 PPARA PSEN1 PTPN11 PTPRK RAF1 SOS1 SOS2 TGFA
Column: v1.xml-Table_2-Symbol

Paper: PMC4164265
